Paper: PMC10806268 (part 158 of 167)
Source: Rummagene, which extracts columns of genes from supplementary tables. Genes are given as human symbols even where the study used another organism, and not in the table's order.

Column: mmc5.xlsx-h_all_v2022_1_Hs_symbols-Unnamed_1247
Genes (83): ACTB, ADAMTS12, AKIRIN1, ARID4A, ARMCX2, ATP2C2, ATP6V0D1, BABAM2, BARD1, BMP6, C5AR1, CARD14, CASP4, CAV1, CCL19, CEP76, DENND4B, DSN1, EIF2AK3, ENY2, ESPL1, EZR, HAP1, IRF2BPL, ITCH, KDM2B, KLC4, KLF16, KLHL22, MAPK7, MT-CO3, NEXN, NHERF1, NUP133, PIAS1, PINK1, POFUT2, PPARG, PTPRF, RAD51D, RBM3, REEP4, RFX1, RFX5, RNASEL, RPF1, RYR1, S100A9, SCNN1D, SCTR, SEL1L, SEMA3B, SFRP4, SHANK3, SKP2, SLA2, SLC12A3, SLC22A5, SLC6A4, SLC8A3, SLCO1A2, SMARCA1, SOX11, SPTLC3, SRCIN1, SURF4, TACR1, TBX19, TCF3, TGFB3, TGFBR2, TH, TIMM50, TNR, TRH, UBASH3B, UBB, VAMP2, WNT7A, XCL1, YWHAE, ZNF124, ZNF212

Column: mmc5.xlsx-h_all_v2022_1_Hs_symbols-Unnamed_1248
Genes (84): ACTB, AJUBA, ATAT1, BMP7, BMP8B, BST2, CCL1, CCL20, CDC20, CDKL2, CEACAM1, CX3CL1, DERL3, EMSY, FAR1, FRMD8, HLTF, IFT122, ITGB1BP1, KHSRP, KLF16, KMO, LNPK, MAPK8, MAPKAP1, MED1, METRN, MYADM, NFE2L3, NMT2, NTN4, OGT, PTPRG, PTPRO, RAB11FIP3, RALA, RBM4, REEP1, RFK, RFX2, RGS8, RINT1, RIT2, RNF10, RPUSD4, RTN4RL2, RYR3, S100A12, SAP30L, SEMG1, SFPQ, SFRP5, SH3BP5, SLC12A2, SLC1A1, SLC22A1, SLC44A4, SLC8A2, SLN, SOX12, SPDYE8, STN1, SYT8, TACR3, TAF3, TBX18, TCF7, TCF7L2, TGFBR1, THBD, THBS1, THOC7, TLR10, TRIM14, TRIP6, UBA1, UBE2B, VAMP7, WAS, WNT2B, YWHAG, ZBTB35, ZFP2, ZNF671

Column: mmc5.xlsx-h_all_v2022_1_Hs_symbols-Unnamed_1249
Genes (85): ACER3, ALKBH7, ARMC10, ATG5, ATXN7, BAX, BTK, CAPRIN2, CAV1, CAV3, CCL2, CCL21, CFB, CGB7, CLPTM1L, CREB3L1, CXCL12, DCAF17, DEK, FZD3, GPRASP3, HAP1, HDAC10, HIP1R, ICAM5, KCNK15, KCNQ4, KMT5C, KNTC1, LAT2, MAEL, MAPK11, MMS19, MRPL44, NCOR1, PDCL3, PIWIL1, PLEKHA3, POF1B, PPARA, PPP1R16A, PRAMEF1, PRSS22, PTPRH, RABGAP1L, RALB, RBBP4, RCVRN, RFX3, RGS12, RLF, RORB, RPS6KA2, SCNN1G, SLC12A4, SLC18A2, SLC22A3, SLC23A2, SLC34A1, SLC8A3, SNX25, SOX17, SPI1, STON2, SYK, SYT12, TBXA2R, TCF7L2, TGFBR2, TNFAIP1, TNXB, TOMM70, TRIM56, TRPC1, TWIST1, TXLNG, UBA7, UBE3A, VAMP2, WNT9B, XAB2, YWHAH, ZC3H12A, ZNF133, ZNF613

Column: mmc5.xlsx-h_all_v2022_1_Hs_symbols-Unnamed_1250
Genes (87): ABHD10, ABHD4, AJUBA, ANTKMT, ARHGAP44, BAG6, BCL2, BCL3, BIRC6, BMPR1A, BMPR2, BTN1A1, CALR, CASP6, CAV3, CBFA2T3, CCDC120, CCL2, CCL22, CCL3, CCP110, CD3D, CTDSP1, DERL1, DOCK7, FOXJ2, HELB, IFT56, IFT88, IL33R, INS-IGF2, LHX5, MAPK9, MCTP1, MITF, MTA1, NANOG, NFKBID, NME5, NOL6, NSD2, NUP155, NXN, OPN4, OTUD4, PERP, PGAP4, PIK3R3, POM121, PRAMEF2, PTK2, PTPRJ, PUS1, RAN, RBBP7, RFX4, RING1, ROCK2, RPF1, RPL14, RPS6KB1, SCO1, SERPINB3, SHARPIN, SLC16A1, SLC22A2, SLC23A1, SLC9A1, SMAP1, SMYD2, SOX14, SPINT1, SYT4, TCP1, TGFBR3, TLR2, TMEM108, TOP2A, TPBG, TXN, UBE2A, UCHL1, VAMP7, WT1, YWHAZ, ZEB1, ZNF134

Column: mmc5.xlsx-h_all_v2022_1_Hs_symbols-Unnamed_1251
Genes (86): ADGRB1, ALDH18A1, ANKRD53, ARHGEF2, BCL6, BHLHE41, BMP4, BMPR1B, CALU, CCL11, CCL23, CCL3, CCL3L1, CD36, CD3E, CD9, CDH1, CRIPTO, DGKZ, DPF1, FBXO31, GCNT1, GNG8, GPBP1L1, GREM2, IQSEC1, KCNAB2, KNDC1, MAPK10, MFN2, MIF4GD, MMP27, MORF4L2, MUS81, NR0B2, PCLAF, PDE8B, PHF23, PIP4K2B, PPBP, PPT1, PRKCH, PTK2, PTPRK, PTTG1IP, RANBP1, RFX5, RGMA, RNASET2, ROCK1, RPS9, SEMA7A, SERPINB4, SFRP1, SLC16A2, SLC22A4, SMC3, SNAI2, SNAP25, SNX25, SPDYE6, SPP1, SYN1, SYT7, TACR2, TCF12, TGM2, THADA, THUMPD2, TLR4, TMEM135, TMEM250, TOP3A, TPM1, TRAK2, TRPV4, TSHB, UBE2B, UCN, UPF1, UXT, WNT5A, WNT5B, XRCC2, ZNF136, ZNF696

Column: mmc5.xlsx-h_all_v2022_1_Hs_symbols-Unnamed_1252
Genes (87): ACTG1, ADGRG1, ARHGAP25, ARID1A, ASH1L, ASPDH, ATOH8, ATXN7L3, BAG4, BAG6, BRIP1, BTF3, CACTIN, CALD1, CALR, CBFA2T3, CCL21, CCL24, CCL4, CCL5, COA7, COX20, COX7A2L, CTR9, DIXDC1, DLGAP5, DNAJA3, ECEL1, EIF3H, EXOG, FAAP24, FBXO11, GAS7, HCN2, HHIP, KCTD10, LGR6, MAPK13, MARVELD3, MAVS, MCUR1, MMRN2, OR2B8, PCGF6, PPIL4, PTDSS2, PTPRM, RARA, RFXAP, RGS2, RNASEL, RPS15A, SCN7A, SEMG2, SFRP2, SLC12A6, SLC18A2, SLC22A5, SLIT3, SMARCA2, SMARCD3, SNCA, SOAT2, SRF, SYT1, TAF1A, TAF9B, TAOK1, TCF15, TEK, TGIF2, THBD, TP53BP1, TRAF6, TRPM4, TSEN2, TSNAX, UBB, UBE2D1, UBE2Z, UGT8, WNT10B, YY1, ZBED2, ZIC1, ZNF140, ZNF442

Column: mmc5.xlsx-h_all_v2022_1_Hs_symbols-Unnamed_1253
Genes (86): AP3B1, ARHGEF5, BCL2, BCL3, BCR, BID, BMPR2, BRAF, BRSK2, C2, C5, CAMK1, CASP7, CBL, CCL24, CCL5, CCL7, CDC25C, CKAP5, CLRN1, CR1, DCSTAMP, DHTKD1, DPP8, GRHL2, HOMER3, INTS5, ISX, KAT8, KRTAP9-4, LGI1, MAGEF1, MAP2K1, MEDAG, MESP1, NELFE, NKAP, NR2F1, NSMAF, PDE5A, PPP4R1, PRDM16, PRDM9, PTK6, PTPRN2, RAB3D, RASA1, RGS18, RLF, RNF2, RNF4, RREB1, S1PR2, SCNN1B, SEMA6A, SF1, SLC18A3, SLC8A1, SLN, SMARCA4, SMARCE1, SMDT1, SNCG, SNX6, SPG11, ST8SIA2, SYT4, TAP1, TERF2, THBS1, TMEM108, TMEM50B, TRAPPC10, TRIP6, TRRAP, TTI1, TUBA4B, UBE2B, UBE2D2, UBTFL1, UNC119, USP7, WNK3, XBP1, ZNF141, ZNF354A

Column: mmc5.xlsx-h_all_v2022_1_Hs_symbols-Unnamed_1254
Genes (86): ACVR2B, ADAM17, ALDH4A1, ANKHD1, ANTKMT, ARAP3, ARID5B, B3GLCT, BAIAP2L2, BCL3, BECN1, BID, BIN3, BIRC7, BMP5, BRD2, CAMK2A, CAPRIN2, CASP8AP2, CCDC47, CCL19, CCL25, CCL7, CCNB3, CD3G, CDC73, CEACAM1, CFAP69, CHMP7, DTNBP1, ELOVL5, ENOSF1, FAM110B, FXR1, GNPAT, H3C14, HM13, HOMER2, IFITM1, IST1, KLRC4, KRTAP4-1, MACROH2A1, MAP2K2, MTDH, MVP, NAA50, NR2F2, PCGF2, PIP4K2B, PRDM14, PTMA, PTN, PTPRO, QARS1, RB1, RDX, RNF6, RPS6KB1, S100A6, SCX, SLC8A3, SMO, SNAI2, SNAP25, SNTA1, SS18, TANC1, TAP2, TCF20, TERT, TGS1, THBS2, TMPRSS2, TPR, TRO, TUB, UBE2D1, UBE2D3, USP14, VASP, VSIR, XG, ZFY, ZNF205, ZNF556

Column: mmc5.xlsx-h_all_v2022_1_Hs_symbols-Unnamed_1255
Genes (85): ACKR3, ACOX2, AMTN, BACH2, BCAR3, BCL6, BDKRB1, CBLB, CBLL1, CCL1, CCL21, CCL8, CDC14A, CDH23, CEP41, CNTN2, CUL7, CX3CL1, DDX21, EIF3H, ELL3, FNIP2, GCM1, H3C15, HOMER1, HTR3B, IFT20, KLF5, KRTAP4-5, LAPTM5, LAX1, LIN28A, LMO4, MAP2K3, MAP4K2, MRPS35, MS4A1, NAGK, NIF3L1, NUP153, PABPN1, PHF14, PLA2G6, PLPP5, PRKDC, PTPRS, RBBP4, RET, RND2, RNF128, S100A11, SGPP1, SLA2, SLC2A11, SLC6A6, SLC9A1, SMARCA4, SNAP25, SNCA, SPINK1, SUDS3, TCF21, TENT4B, TFAP4, TGFBR1, TINAGL1, TNF, TRAF2, TRIM46, TSC1, TSPO, TTR, UBE2E1, UBE2I, USP29, USP8, VAPA, VAV2, XCL1, XRCC5, ZBTB10, ZBTB16, ZFP36L1, ZNF35, ZNF606

Column: mmc5.xlsx-h_all_v2022_1_Hs_symbols-Unnamed_1256
Genes (85): ACSS1, ALX4, ATP6V0D1, AXIN1, BCL7A, BIK, BNIP3, CAPRIN2, CBL, CCDC170, CCL11, CCL2, CDK1, CDK5RAP3, CHMP7, CLOCK, CX3CL1, CXCL6, DOCK7, ERAP2, EVI5, FOXO6, FZD3, GDPD5, GFUS, HMGN3, HNF1A, HYAL2, KNSTRN, KREMEN1, KRTAP4-3, LIME1, MADD, MAGI1, MAP2K5, MIOX, MLX, MUL1, NUP93, PBLD, PICK1, PPCDC, PPP1R1B, PRAMEF22, PRKG2, PSMC6, PTPRZ1, RAC1, RBBP8, RFX3, RIN3, RNF213, RRAD, S100A13, SCO2, SGTA, SLC25A1, SMARCC1, SNAP25, SOD1, SRI, SRSF5, STAT1, TAF11, TFDP1, TGFBR2, TGIF2, THRA, THSD4, TMX1, TNFAIP2, TRAF3, TULP3, UBE2E2, UBE2L3, USP36, VCL, YBX3, YES1, ZBED1, ZFP2, ZFTA, ZNF148, ZNF541, ZSCAN21

Column: mmc5.xlsx-h_all_v2022_1_Hs_symbols-Unnamed_1257
Genes (85): AACS, AASDHPPT, ABTB1, ACTB, ALMS1, ALX4, AP4M1, AQR, AXIN2, BACH1, BACH2, CALCA, CARD9, CARMIL1, CASP9, CBLB, CCL13, CCL3, CD22, CDC23, CDC42BPB, CNTNAP3B, CXCL11, CXCL12, DAXX, DDI2, DDRGK1, DLGAP2, FBXO31, FBXO38, GPAM, GUF1, HNF1B, IGFN1, KBTBD7, KLF10, KNDC1, KRTAP4-2, MAP2K6, MAPK1, MCRS1, MELK, MTA2, MYO19, NECTIN1, PDLIM4, PLA2G12B, PRAMEF15, PRR5L, PSAPL1, PTMS, RAD17, RBL1, RNF125, ROCK2, S100B, SDCBP, SHANK3, SHH, SLC22A4, SLC39A8, SMARCC2, SNCA, SOD1, SOD2, SOX17, SPAG9, SSTR4, STAT3, TAF15, TAPBP, TEAD1, TFRC, TGFBR3, TNFSF4, TPH1, TSN, UBE2G1, UBE2N, VDAC3, YIPF5, ZAP70, ZBTB17, ZMYND15, ZNF614

Column: mmc5.xlsx-h_all_v2022_1_Hs_symbols-Unnamed_1258
Genes (85): AIMP2, AKAP5, ALS2, BAP1, BCL9, C2, CAMK1, CASP8, CCL14, CCL3L1, CCR2, CD40, CNOT12, CXCL5, DGAT2, DLGAP1, ECSCR, FHOD3, GINS1, GUF1, HDAC9, HYAL2, INA, INTS14, ITGBL1, JAM2, KRTAP3-3, LMAN2L, LTBP4, MAF1, MAP2K7, MAP7, MAPK3, MSC, NOD2, NPFF, NR4A3, NRN1L, NSD1, NUP85, OSMR, PNPT1, PPP2R3C, PRKAA1, RAD51, RASL11B, RBL2, RIC8A, RING1, RNF4, RORA, RTN2, SH3RF1, SLC6A13, SLIT3, SMARCE1, SMURF2, SNTA1, SOD2, SOX10, STAC, STAT5B, STMN4, TCF7L2, TCP1, TEAD4, TGFA, THBD, TIAM1, TIGAR, TMEM108, TNFSF4, TSNAX, TSPAN31, TUBA1A, UBE2G2, UBE2O, UBE2V1, VASH2, VEGFA, VIPAS39, WDR82, ZBTB16, ZFP36, ZNF174

Column: mmc5.xlsx-h_all_v2022_1_Hs_symbols-Unnamed_1259
Genes (84): ABCE1, ABCG4, AKNA, ALX4, ANKRD13C, BTBD18, C3, CAPRIN2, CAPZA3, CCL15, CCL4, CCND1, CCR2, CD247, CD44, CDC23, CFAP43, CHP2, CTSF, CX3CL1, DOCK5, DPEP2, DYNLT1, EBPL, EIF2AK2, EP400, FZD1, FZD5, GCM2, GTF2H2C, ILRUN, KIAA0753, KRTAP2-4, LHX3, MARCHF1, MIIP, MMRN2, MOK, NAPB, NDEL1, PRC1, PRKAA2, PTPN1, RAB11B, RAB42, RAC1, REXO4, RORA, RORB, RPH3AL, RXRA, RXRB, SERPINB3, SETD1A, SLC16A3, SLC25A33, SLC9A1, SMO, SORL1, SRC, SRI, STC1, SULF2, SYDE1, TCP1, TEAD3, TGFB1, TIE1, TMEM108, TP63, TSLP, TSPO, TYK2, UBE2H, UBE2V2, VIL1, YJU2B, ZFP36L2, ZNF148, ZNF16, ZNF175, ZNF282, ZNRF3, ZYG11B

Column: mmc5.xlsx-h_all_v2022_1_Hs_symbols-Unnamed_1260
Genes (84): AJAP1, ANTKMT, ATG101, BANK1, BCL9, BMP7, BRD2, BRMS1L, C1QBP, C4A, CAMK2B, CARD9, CCL16, CCL5, CDC5L, CEP63, CEP95, CLEC11A, COL27A1, CTSF, DCUN1D3, DIXDC1, DLG5, DPEP3, DYNLT1, EHMT1, ENTPD2, EZR, FANK1, FZD7, GTF2H2C_2, HYCC1, KCNAB3, KMT2B, LRRK1, MADD, NHERF1, NLRC5, OPN1LW, P2RX6, PHF6, PRKAB1, PRKX, PSMD10, PTPN2, RAC2, RAF1, ROBO1, RORB, RORC, RYR2, SDC1, SEC13, SHISA7, SIAH2, SLC8B1, SNAI1, SNAP25, SNCA, SNX3, SOS1, SRF, SRP54, STIM1, SULT1E1, TCL1B, TEF, TGFB1, TGFB2, THRA, TRA2B, TRAPPC2, TSEN2, TYK2, UBE2I, UBE3A, UNC5C, URM1, USP28, USP7, ZBTB16, ZNF177, ZNF430, ZP2

Column: mmc5.xlsx-h_all_v2022_1_Hs_symbols-Unnamed_1261
Genes (81): ACVR2A, AP3B1, BCAR1, BCL2, BCL7C, BLMH, BMPR1A, BRAF, C4B, CASP1, CAV1, CCL17, CCL7, CCT6A, CRB3, CRTC3, EEFSEC, EFHC2, FBF1, FIP1L1, FUNDC2, GPAM, HDAC4, HINT2, ITM2C, KIF3B, LIN28A, LMTK1, MAPK11, NR0B2, PRDM15, PRKAB2, PSMB8, PTPN6, RAB7A, RAC3, RALB, RIPK1, ROCK1, RORA, RORC, RPA1, S100A8, SCN5A, SELP, SEMA6D, SEPTIN7, SFRP4, SLA2, SLX4, SNCA, SNCB, SNX3, SOX1, SRR, SSNA1, STK3, STX1A, SUSD4, SYNGR3, TERF1, TEX14, TGFBI, TGFBR2, THRB, TJP1, TLE6, TRIM25, TUBB4B, TYRO3, TYROBP, U2AF1, UBE2L3, UCHL1, UNC93B1, VIM, ZFP91, ZKSCAN3, ZMIZ1, ZNF180, ZP3

Column: mmc5.xlsx-h_all_v2022_1_Hs_symbols-Unnamed_1262
Genes (81): ABCG5, ADM2, BARX1, BCL7B, BCR, BMPR1B, BRMS1L, C4BPA, CASQ2, CAV3, CBL, CCDC6, CCL18, CCL8, CD4, CEACAM1, CHD8, COIL, COMMD6, CXCL12, DDR1, DEPTOR, DNAJC1, GABBR2, IKZF4, IL22RA1, JADE3, KDM7A, LBX2, MCEE, MOB3B, MRPS34, NOTCH4, NR4A3, OSGIN2, OTOF, PDLIM7, PTPN11, RANBP2, RDX, RIPK1, RNF31, ROCK1, RORB, RPA2, RPL5, S100A10, SCGB1A1, SECTM1, SELENON, SF3A2, SF3B5, SLC25A20, SNCA, SOD1, SOX2, SP6, STAC, STK4, STXBP1, SYNGR2, TELO2, TERF2, TERT, TGM2, TGM4, TIE1, TLR1, TNFSF12, TSPYL2, UBE2A, UBE2N, UCN, UNC119, VLDLR, VMP1, WDR24, ZMYM2, ZNF592, ZNF692, ZP3

Column: mmc5.xlsx-h_all_v2022_1_Hs_symbols-Unnamed_1263
Genes (84): ABCC8, ABCG8, ABHD1, ADAM9, AKAP12, ATP5IF1, AURKA, BAD, BCLAF1, BECN1, BLK, BLM, BMI1, CAMK2D, CAMK2G, CARD19, CASR, CCL11, CCL19, CCL2, CEP70, CHM, CRB3, CSDE1, CYTH3, EPPK1, HAMP, IKBKE, KAT6A, KRTAP4-16, LRP8, MAP2K1, METTL8, MFN1, NELFE, NUP37, PGAP6, PTPN1, RAP1A, RORC, RPA3, RPL26, RPL3, SAA1, SARNP, SCIN, SEC62, SELE, SETD7, SFRP2, SNAI2, SNCG, SORD, SOX1, SOX3, STIM1, STK31, STX1A, SYNGR1, TAPBPL, TERT, TFAP2B, THBS1, TLR1, TLR2, TNFSF11, TNFSF12, TRAK2, TRMT1L, TSC2, UBE2B, UCHL1, UCK2, UMOD, UPF1, USP2, USP4, WAS, WASHC5, ZBTB22, ZFP62, ZNF202, ZNF703, ZSCAN16

Column: mmc5.xlsx-h_all_v2022_1_Hs_symbols-Unnamed_1264
Genes (83): ABCC8, ACTN1, ACTR6, ACVRL1, AKIRIN2, ARHGEF5, BNIP1, BRMS1L, C4BPB, CACNG8, CARTPT, CAT, CBS, CCDC68, CCL13, CCL20, CCL3L1, CCNL2, CDC6, CDKL5, CELA2A, CENPK, CHMP4C, CLIP1, COL14A1, CYTH2, DDRGK1, DNAH7, DPF2, EHMT2, EIF4A3, FOSL1, FXR1, FZD5, GDF5, H2AC25, IARS2, IL21, KIFC2, KLF11, KXD1, LAPTM5, MAP2K2, MAPKAPK5, MORF4L2, MRPL12, NCK2, NEURL1, PABPC4, PARP9, PPP4R3B, PTPN2, RHBDF1, RNF170, RPL3L, RPS6KB1, SCX, SELP, SLAMF7, SLC25A12, SORL1, SOX2, SOX4, ST6GAL1, STXBP3, SUMO2, SURF1, SYNDIG1, TFAM, TFR2, THY1, TLR1, TLR2, TLR3, TRIM5, UBE2D1, UCN, UVRAG, VARS1, WEE1, ZC3H12A, ZNF205, ZNF704

Column: mmc5.xlsx-h_all_v2022_1_Hs_symbols-Unnamed_1265
Genes (82): ABCC8, ADAM9, ADGRL4, ATXN2, BCL2L1, BOK, BORA, CACNB3, CACNG7, CAMK2G, CCL14, CCL21, CCL5, CD8A, CELSR1, COP1, CPEB1, CRIPT, CSNK2B, CYTH1, DHX38, DPP9, ESX1, FNDC4, FNIP1, FUZ, GOLPH3, GRHL2, HROB, IRGC, KLF4, KLHL21, L3MBTL3, MYLK2, PIGO, PLET1, PLPP3, PPP1R9B, PRKAG1, PRKX, PTEN, PTPRC, RAP2A, RASSF7, REEP5, RPL4, RPS19, RPS4X, RREB1, RXRA, SCARF1, SESN2, SF3A2, SLC6A5, SMO, SNCA, SOS1, SOX2, SOX3, STK11, SYT4, TENT4B, TFAP2A, TFRC, TIAM1, TLR2, TLR3, TLR4, TRIB3, TRIM24, TRIM68, TSG101, UBE2D2, URI1, USH2A, USP4, USP9X, VAMP2, VCP, VPS25, WNT1, ZNF217

Column: mmc5.xlsx-h_all_v2022_1_Hs_symbols-Unnamed_1266
Genes (84): ADAM21, AKT1S1, ANKH, ASPSCR1, BDKRB1, BLM, BNC1, BNIP3, CACNA2D2, CACNB4, CAMK4, CASP4, CAV3, CBFA2T3, CCL15, CCL22, CCL8, CD3E, CDC20, CLSTN2, CSRP3, CTR9, EIPR1, FAR2, GGACT, GPAT3, HMGN3, HOMER1, HRH4, ITGB1BP1, KIF9, LAS1L, LCOR, LHX3, LPCAT1, MARCHF7, MGARP, MPPED2, MTA1, NR1H2, NUP58, PBX4, PICALM, POM121, PRPS1, PTPN6, PTPRCAP, RAB1B, RAP2B, RCN3, RFPL1, RGS6, RPL5, RPS6KA1, RXRA, RXRB, SCN1A, SEMA6D, SMPD1, SOX4, SOX5, SOX9, SPINK9, SQSTM1, SULT2B1, SURF1, TAC1, TFAP2B, TGFB1, TIE1, TLR3, TLR4, TLR5, TMEM33, TRA2B, TUBGCP6, UBE2E1, UTRN, VAMP7, VEGFA, WDR77, WNT3, ZNF224, ZNF551

Column: mmc5.xlsx-h_all_v2022_1_Hs_symbols-Unnamed_1267
Genes (83): ACTL6A, AIDA, BAG6, BAK1, CAMLG, CARD9, CCL11, CCL16, CCL23, CD55, CD8B, CD9, CDC16, CEP295, CUL7, DGKI, EOMES, FZD5, GNA14, HSD3B7, IRS4, ITCH, LAMTOR3, LATS1, LHX2, MLPH, NAXD, NCAPD2, NKX6-2, NR2E1, PGA3, PICK1, PLCD4, PPM1F, PRLR, PRPS2, PRR5L, PTGER4, PTX3, RAB11A, RARA, RASAL1, RGS2, RIF1, RPL6, RPS6KA3, RRAGC, RRAS, RXRB, RXRG, SCN1B, SFTPD, SHC1, SMOC2, SNAI1, SOD1, SOX10, SOX9, SUCLG2, SUPT6H, SYK, SYMPK, TACR2, TAF15, TFAP2C, TGFB2, THSD7B, TLR2, TLR4, TRAPPC10, TRIM46, TRPV1, TRPV4, TUB, UBE2I, UTRN, VAMP2, VAV1, VEGFB, WNT5A, ZNF34, ZNF468, ZP3

Column: mmc5.xlsx-h_all_v2022_1_Hs_symbols-Unnamed_1268
Genes (82): ABCC8, ACTB, ADTRP, ANXA8L1, APPL2, ATP6V0D1, ATP6V1F, BNIP1, BRME1, BRPF1, CALCR, CANX, CASP5, CCAR2, CCL14, CCL17, CCL24, CD36, CEP44, CIAO3, CRLF2, CTPS2, CUL3, DHFR, EBF2, FADD, FHDC1, FZD1, GINS1, KIF14, LMOD3, MOB2, MYOCD, NCK2, NIBAN2, NOD2, NTNG2, OGDHL, OGT, PDGFD, PGA4, PRDM2, PVR, QTRT1, RAPGEF2, RARRES2, RPL7, RPS6KB1, RREB1, RUNX2, RXFP1, RXRG, SALL1, SCN2A, SET, SOCS1, SOD2, SOX10, SOX11, SUCLG1, SYT1, SYT12, TACR1, TAP1, TFAP4, TGFB3, TIMM50, TLR3, TLR5, TMF1, TRAPPC6A, TTLL4, UBE2L3, VAV2, VCAM1, VEGFC, VRK1, WNT7A, ZC3H12A, ZNF436, ZNF616, ZPR1

Column: mmc5.xlsx-h_all_v2022_1_Hs_symbols-Unnamed_1269
Genes (82): AAAS, ARL8B, BID, BNIP3L, C12orf43, CALM1, CBR4, CCL18, CCL19, CDC25A, CILP, CLTCL1, COIL, COPB2, CSDE1, CSRNP1, DERL1, DYRK3, ELL3, ESS2, FZD4, HMGA2, LGR6, MAP2K4, MAPKAPK3, MLST8, MMP25, MTMR2, NME5, NR2E1, OLFM2, OR2H2, PDE5A, PROC, PTGIS, RB1, RHEB, RIMS2, RPL7A, RPS6KB2, RRAGC, S100A2, SALL2, SATB1, SCARB1, SCN2B, SGCD, SLC46A2, SNAP23, SNCB, SOCS5, SOX11, SOX15, SUCLA2, SYK, SYT4, TAP2, TBX1, TESPA1, TET1, TFCP2, TLR4, TMEM67, TNF, TNFRSF1A, TNFSF11, TSPO, TULP1, TWNK, UBE2N, UGGT2, VCAM1, VCL, VLDLR, VRK2, WDR5, WFDC1, WNT7B, ZC3H12C, ZC3H8, ZNF155, ZNF804A

Column: mmc5.xlsx-h_all_v2022_1_Hs_symbols-Unnamed_1270
Genes (84): ACTR8, ADTRP, AKAP17A, ALX1, ATAD3A, ATL2, AVPI1, BTG2, CARD9, CASP6, CCL19, CCL23, CCL25, CCR2, CD14, CDC25B, CNTN2, COLEC11, CPLX3, CSMD1, DYNLL1, ECE2, FAM111A, FOSL1, FOXL2, FZD6, FZD7, GPCPD1, HERC3, HNF1A, HOPX, HTR3B, KDM4A, KLHL25, LZTS2, MED24, MFSD2A, MPDZ, NECTIN2, NOD2, NOX5, NR2F1, OPALIN, PLEKHF1, PRKAR2B, PSMF1, PTPRC, RASAL3, RBL1, RPL8, RPS9, RUNX1, S100A7, SALL1, SAR1A, SCN3A, SEC62, SETSIP, SKIC8, SMC3, SNCA, SORD, SP1, SP2, SPAST, SYT4, SYT5, TCAP, TMSB4X, TNFRSF1A, TNFRSF1B, TP73, TRIM24, TRRAP, UBE2V1, VCP, VEGFA, VMP1, VTN, WARS1, XK, YEATS4, ZC3H12A, ZNF425

Column: mmc5.xlsx-h_all_v2022_1_Hs_symbols-Unnamed_1271
Genes (83): ACTN4, ADAM12, ALG10, ASB13, ATP6V1F, BCL6, BCORL1, BOD1, CCL20, CCL24, CDC25C, CHRDL1, CHTF18, CLDN5, CSGALNACT1, CUEDC2, CXCL16, DBF4B, DDX46, DUSP26, EZR, FOXP2, FZD8, FZD9, GNPTAB, GPRASP1, HDAC10, HERC2, IQANK1, IRS2, KLF5, KLHL22, KYAT1, MAP2K4, NKX3-2, NR2F2, OPN1LW, PDLIM4, PROX1, PSKH1, PSMB10, RBL2, REXO5, RGS11, RPL9, RREB1, S100A8, SCG5, SCN4A, SFRP1, SH3GL2, SHH, SKI, SNCG, SOX4, SP3, SPAG16, SPI1, SPINK1, SPINT1, SRCIN1, SYVN1, TACR2, TBL1X, TCN1, TLR2, TNFRSF1B, TNR, TP63, TRIM62, TSC2, TYRO3, UBE2V2, ULK2, VAMP3, VEGFA, VPS4B, WARS1, WEE1, XCL1, YWHAH, ZNF559, ZRSR2

Column: mmc5.xlsx-h_all_v2022_1_Hs_symbols-Unnamed_1272
Genes (84): ACVR2B, ADGRE5, AKAIN1, BAG3, BAG6, BID, BNIP2, BOK, BTRC, CALCA, CARD9, CAV3, CBL, CCL21, CCNB2, CCND1, CD74, CDC27, CDC5L, CFAP410, CX3CL1, DDX23, DMRTC2, DYRK2, E2F4, ELOVL3, EXOC4, FBH1, FBXO11, FGF23, FZD9, ISG20L2, KLK7, MT1HL1, NLRC4, NR2C1, NUCKS1, OTUB2, PLA2G10, PRKCE, PRPH2, PTPRH, PVRIG, RBM10, RGS9, RHBDD2, RPL10, RPL23, RXRA, S100A9, SATB1, SCN4B, SERAC1, SGTA, SKIL, SP100, SPHK1, SPHK2, SPINK1, SPOCK1, SPP1, STRA6, TAF7, TAL1, TCF15, TCN2, TFDP1, TLR4, TNF, TP53BP1, TPGS1, TRAPPC2, TSNAX, TUBB1, TYROBP, UBE3A, UNC5C, VEGFB, VTN, WDR41, WFS1, WRN, ZBTB37, ZNF611

Column: mmc5.xlsx-h_all_v2022_1_Hs_symbols-Unnamed_1273
Genes (85): ACTL6A, ACTN2, ACTN4, ADCY10, ADPGK, AJUBA, ASCL5, BARD1, BCL2, BMP2, BNIP3, CACTIN, CALR, CCDC154, CCL22, CCNE2, CDC34, CDK5RAP3, CLXN, CUL3, CXCL11, CYREN, DCLK1, DDR1, DDX39B, DHX58, DMRTC1, EIPR1, FOXL2, GIT2, GMFG, HAND1, KREMEN1, LAGE3, LAS1L, MGAM, NCOR2, NDFIP1, NELFA, NHERF2, NOS1AP, NR2C2, PIK3R3, PKNOX2, POM121, PSAP, PSPC1, PTGS2, RET, RNF2, RPL11, RUNX3, RXRB, S100A11, SARNP, SCN5A, SCRT1, SDCBP, SFPQ, SLC4A4, SOCS6, SOX10, SPINT1, SPP1, SQSTM1, SRC, SRSF1, SRSF4, TARBP2, TCN1, TFDP2, TMBIM6, TNF, TNNT2, TP73, TPSB2, UBE3A, UQCRB, VEGFC, VWF, WRNIP1, XRCC2, ZGPAT, ZNF239, ZNF354A

Column: mmc5.xlsx-h_all_v2022_1_Hs_symbols-Unnamed_1274
Genes (84): ARHGEF11, AUNIP, C3AR1, CBLB, CCIN, CCL23, CDC42, CIRSR, CTDP1, CXCL12, CXCL5, CYP26B1, DMRTB1, DNAH17, EBF2, EMILIN2, FOXQ1, GAN, GPRASP3, GSG1, HDAC9, HDHD3, ITGA8, ITGBL1, JAGN1, KCNG4, KDM3A, KLF11, LGI1, LRP8, MAN2A2, MFRP, MMP28, NDRG4, NR1H2, PAPOLB, PDGFD, PIGY, PPP3CB, PRDM1, PTCH2, PTPRZ1, RET, RGR, RNF4, RNPS1, RPL12, RXRG, S100A12, SCN7A, SELENOK, SFRP1, SGPL1, SH3BGRL, SHOX, SMG7, SOD1, SPARC, SPI1, SPP1, SRD5A2, SRF, SRSF5, TBX1, TCN2, TECTA, TERT, TFE3, THOC6, TNFAIP3, TNNT3, TPBG, TRRAP, TTC3, TUT7, UBTFL1, UQCRC1, USP13, VGF, WNT1, WNT5B, XRCC3, ZAN, ZNF93

Column: mmc5.xlsx-h_all_v2022_1_Hs_symbols-Unnamed_1275
Genes (83): BAX, BCL7A, BRAF, BTK, CALR, CASP3, CASP8, CCL24, CDC16, CNTN2, DLGAP2, DMRTA2, ELOA2, EMC6, EVI5, FYCO1, GPATCH3, H2AZ2, IQGAP1, KCNB2, LNPK, MACROH2A1, MARCO, MLST8, MRTFA, MUC5B, NCOA1, NRIP1, PAQR8, PECR, PIK3R3, PINK1, PLPPR4, PSEN1, RHAG, RPL13, RSPH6A, S100A10, S100P, SCN8A, SERPINB12, SETD1A, SF3B5, SHFL, SLX1B, SMARCAD1, SMYD3, SNX6, SOD2, SPG7, SRC, SRI, SRSF5, SRSF6, SSNA1, TBC1D24, TELO2, TET1, TFAP2A, TGIF1, THBS1, THOC1, TJAP1, TMPRSS3, TNIP2, TOP6BL, TP53, TP53BP1, TPM1, TRHR, TRIM27, UQCRC2, USP17L4, VIP, VPS51, WNT1, WNT5A, XCL1, XRCC5, ZGPAT, ZNF469, ZNF667, ZNF804A

Column: mmc5.xlsx-h_all_v2022_1_Hs_symbols-Unnamed_1276
Genes (83): APH1B, ARID1B, ATRIP, BAG6, BCCIP, BNIP3L, BPHL, BRCA1, BTG2, C3, CADPS2, CAMK2A, CAPG, CBFB, CCL25, CD81, CHD1L, CHP2, CLEC7A, CX3CL1, DDX54, DHX33, DLGAP1, DMRTA1, DMRTC2, EOMES, FAM110C, GLIS2, GOLGA8Q, HDAC2, HERC3, HMGA2, HYAL2, LIN28A, LIPF, MVB12B, NCR1, NEK9, NGB, NRP2, NUCKS1, OLFM2, P2RY14, PUS7L, RAB1A, REC8, RGS2, RGS8, RHCE, RINT1, RIPOR1, RND2, RPL15, SAA1, SALL2, SCN9A, SELENOS, SKIC8, SLAMF1, SOCS1, SRD5A1, SREBF1, SRSF6, STAT3, STYK1, TBX5, TGFBI, THRA, THY1, TMBIM6, TPD52L1, TPR, TRA2B, TRAPPC9, TSHR, UBAP2L, UQCRFS1, UVRAG, VTN, WNT11, WNT5A, YES1, ZNF574

Column: mmc5.xlsx-h_all_v2022_1_Hs_symbols-Unnamed_1277
Genes (81): ABRAXAS1, ACTB, AURKA, BDH2, C5AR1, CALM2, CAMK2B, CAPN3, CAV1, CDC20, CDC42, CDC42BPB, CHMP7, COG3, CREB3L2, CRTC3, CXCL6, CXCR4, DDX3Y, DGKZ, DMRTC1, E2F8, ECHDC1, GFI1B, GOLGA8O, GPR68, HAND2, HERC2, HES7, HSP90B1, KIF3B, KMT2B, LGR4, LST1, MAIP1, MAP1LC3B2, MAP4K2, MCCC1, MIIP, MVB12A, NLRC4, NR2C2, NRP1, NUMB, OGT, PLA2G10, PUS3, RAB11B, RHD, RPL17, RPTOR, RTN4R, SALL1, SCN10A, SDC4, SEC13, SEC62, SECISBP2, SERPINB3, SFRP2, SON, SRC, SRD5A2, SREBF1, SRF, STBD1, STMN4, TBX6, TF, TH, THRB, TPM1, TRAPPC4, UQCRH, URI1, USP17L3, VAV1, VWF, WNT7B, WNT9B, ZAP70

Column: mmc5.xlsx-h_all_v2022_1_Hs_symbols-Unnamed_1278
Genes (80): ARHGEF2, ATXN7, BMP4, BRAF, BRCA1, C1GALT1, CACNA1B, CD40LG, CDKL5, CEACAM1, CILP, CORO7, CXCL11, CYRIA, DGKE, DLG5, DMRTB1, DNASE2B, DOCK8, DYNLL1, ELOVL1, GOLGA6L7, H2AC13, HDAC4, IPPK, KBTBD6, KDM6A, KLF10, KREMEN1, MBD4, METTL16, MMGT1, NAA10, NEUROG2, NLRC5, NMUR2, NYNRIN, ONECUT2, OPN1MW2, PLA2G7, PLAA, PPP6C, RAB27A, RAMAC, RHO, RIPK1, ROCK1, RPL18, SDCBP, SEC14L1, SEMA3B, SFRP4, SFSWAP, SLC22A11, SMARCA5, SOCS1, SORL1, SPINK8, SRCIN1, SREBF2, ST8SIA2, STK16, SUPT7L, SYNGAP1, TCF4, TCF7L1, TFR2, THRA, TLE6, TMSB4X, TRAF1, TRAF2, TRAPPC9, TRH, VAV2, WNT1, WNT10B, XDH, ZNF106, ZNF611

Column: mmc5.xlsx-h_all_v2022_1_Hs_symbols-Unnamed_1279
Genes (83): ACSS2, C15orf62, CALN1, CAMK4, CASP9, CATSPERB, CAV2, CBS, CCL1, CCL2, CCNF, CCR2, CCT3, CD44, CGB8, CLEC7A, CXCL12, CXCL5, DEFA1B, DGKD, DMRTA2, EDA2R, EIF3B, ELAPOR1, FBXW4, FGF23, GRK1, H2AC11, JADE3, KDM2B, KDM5D, KYNU, MADCAM1, MAFB, MANF, MAP3K12, MEAF6, MUL1, MXD3, NDEL1, NEUROD6, NKAP, NKX2-1, NOG, NRXN1, OTOR, PAK6, PDE5A, PPP1R3G, PRDM15, PRF1, PROM1, RAC1, RBM42, RPA1, RPL18A, SCP2, SELENOK, SGK1, SOX14, SOX4, SREBF1, SRF, SSBP1, SST, STK11, TBX3, TBX4, TFRC, THRB, TMEM25, TNF, TRAF2, TRAF6, TRPT1, UTY, VAMP3, VCP, WNK2, WNT2, XBP1, XRCC1, ZW10

Column: mmc5.xlsx-h_all_v2022_1_Hs_symbols-Unnamed_1280
Genes (81): ADAM9, ADGRV1, ANAPC1, ATAD1, BOK, BTRC, C3, C3AR1, CASP1, CASP4, CASTOR1, CAV3, CBLN1, CCK, CCL2, CCL5, CDC73, CFAP69, CMAS, CPEB1, CYP4F2, DDR1, DIAPH3, DMRTA1, FAM20C, FIGNL1, GOLGA8H, H2AC7, INSM2, KCNK15, KRT38, LRRC19, MAGED1, METRN, MKKS, NCOR2, NR2E1, OTOF, PRDM1, PRG2, PRR7, RAG1, RASSF2, RBM15, RBM25, RBM8A, RIOK1, RIT2, RPA2, RPL19, SCRT1, SCT, SEMA3G, SH3TC2, SHC1, SLC7A5, SNAP29, SREBF2, SRP9, SSTR3, STAR, STRN, TAOK1, TCF3, TG, TIMP3, TNFRSF4, TRAF5, TRPM2, TSPOAP1, UBE3B, UVRAG, VEGFA, WNT3, XCL1, XG, XRCC5, ZBED1, ZDHHC18, ZNF254, ZNF343

Column: mmc5.xlsx-h_all_v2022_1_Hs_symbols-Unnamed_1281
Genes (80): APOBR, CCDC28B, CCL19, CCL2, CCL3, CCNL2, CDC27, CDK5R1, CLEC7A, CRTC3, CX3CL1, DCSTAMP, DDX60, DTNBP1, EZR, FZD4, GGNBP2, GNA14, H2AB3, H2BC26, HSPA13, IKZF4, INO80B, IRX3, ITGBL1, KHDC1, KIF15, KRT37, LGALS12, LOXL3, LRRC4B, MACROH2A1, MAPKAPK3, MEPE, MUL1, NEUROG2, OR4F29, PGLYRP1, RAG2, RGS5, RNASEL, ROBO1, RPA3, RPL21, RUNX2, S1PR2, SECTM1, SHH, SKOR2, SLC30A5, SLC35E2B, SLF1, SNX6, SOX7, SOX9, SPOCK2, SRF, SRY, SSTR5, STX3, SUPT4H1, TLCD3B, TLR2, TMEM53, TNF, TNFRSF14, TNN, TPGS1, TRADD, TRAF6, TRPC1, TRPC3, TSC2, TSPO, TSPYL2, USP13, VCP, WDR48, WNT5A, YES1

Column: mmc5.xlsx-h_all_v2022_1_Hs_symbols-Unnamed_1282
Genes (82): ALG2, ANKRD27, ARMC10, ATP6V1F, BCR, BMP5, BRD2, CACNA2D4, CAD, CAMK2N2, CASP2, CCL21, CCL3, CCL3L1, CDK1, CHMP6, COQ8A, CPLANE2, EPPK1, FNIP2, GASK1A, GINS3, GTF2H4, H4C3, IFT70A, IL22RA1, IRX1, ISG15, KRT36, MINDY4B, MVP, NDFIP1, NEUROD6, NPAS3, NR1D1, NR2E1, NUAK2, NUCKS1, OGT, OTUB1, PLPP1, PPP1R15B, PRKG2, QARS1, RBM4B, RGMA, RIPK1, RIPK2, RND2, ROM1, RPL22, RSPRY1, SDHAF1, SELP, SERPINB12, SHC1, SKIL, SOX10, SPEF2, SRR, SST, SSX1, STAU1, STK11, STK24, STXBP1, SYNJ1, TFAP2D, THY1, TIPE2, TMEM258, TOP1, TRPC3, TRPC5, TRPC6, TSG101, TYRO3, VLDLR, WNT6, YWHAB, ZAP70, ZNF335

Column: mmc5.xlsx-h_all_v2022_1_Hs_symbols-Unnamed_1283
Genes (79): ACTN1, AGPS, AKIRIN1, ARHGAP11B, ARHGEF7, ARPC5L, ATG101, AURKB, BLM, BSG, CBX2, CCL4, CHP2, CLDN5, CLOCK, CX3CL1, CXCL12, DDX50, DOCK10, DYNC1H1, DYNC2H1, EIPR1, ESYT3, GOLPH3, IL21, IL25, LDLRAD4, LPXN, LST1, MAPK1, MARF1, MELK, MTMR1, NHERF1, NR1H2, OLFM2, POLR1E, PRDM16, PRSS56, PSMC1, PYY, RGL2, RITA1, RNF135, ROS1, RPL23A, RPL24, SCRT1, SGPP1, SH3RF1, SHMT1, SHOX2, SLC26A6, SLC6A3, SOX11, SSTR1, STK3, STXBP1, THRAP3, TMSB4X, TMTC1, TMUB1, TNFSF14, TP53, TRPC4, TSC1, UBE3D, UBXN8, ULK1, USO1, USP5, VSNL1, WNT7A, XRCC4, ZBTB16, ZFP36L1, ZNF484, ZNF557, ZNF726

Column: mmc5.xlsx-h_all_v2022_1_Hs_symbols-Unnamed_1284
Genes (81): ABCC8, ACTR6, ARB2A, ATAT1, BMP7, BRSK2, BSG, CALM3, CAMKV, CARD18, CCL5, CENPK, CGNL1, COX5A, DEPDC5, DMRTA2, DNAH11, EP400, EPS8L3, FAM20C, GPATCH3, HCN2, KIF18A, KLF16, LYAR, MED12, MED24, MOSMO, MRPL23, MVB12B, NDUFA12, NELFE, NIBAN2, NUCKS1, NUDT16L1, PCGF1, PGAP1, PINK1, PLEKHF2, PLVAP, PRDM1, PRDM15, PSMC2, RAB34, RAD9A, RHBDF2, ROBO1, RPL26, RRAGC, SLC45A3, SLITRK6, SMURF2, SOX13, SP100, SSTR2, STAT1, STK4, SYAP1, TCF7, THAP2, TMPRSS3, TNF, TNFRSF18, TNFSF13, TP53BP1, TP63, TRIM11, TRIP4, TRPC5, TSC2, TSHR, TTN, VAPA, VDR, VTN, WNT7B, XRCC5, YWHAE, ZNF99, ZP3, ZPR1

Column: mmc5.xlsx-h_all_v2022_1_Hs_symbols-Unnamed_1285
Genes (82): ACVRL1, AFG2B, AKR1C3, ANKH, APOL1, BHLHE41, BICD1, BLK, C5, CCL7, CHTF18, COPS7B, CREB5, DHX34, DLG5, DNAI2, FAM220A, FOXL2, GAREM1, GPATCH3, GRHL2, LPIN3, MED13, MIXL1, MKKS, MTMR2, MYH13, NCAPG, NCK2, NDEL1, NLRX1, NOD2, NPAS3, NSRP1, OPN1SW, POGLUT1, PSMC3, PSMD12, PTN, RAB20, RAD21, RARRES2, RGPD8, RNF8, ROCK1, RPL24, RPS3, RTL10, SETDB1, SLC12A2, SLC1A1, SLC25A21, SLC35A2, SMYD3, SPAG16, SSTR3, STARD3NL, STAT3, STK11, SUOX, SYN1, SYT3, TCF7L2, TEX101, TJP2, TNFRSF11A, TNFSF12, TNNC2, TP73, TPT1, TRPC6, TSHR, UBASH3B, VAMP3, VIPR1, WAS, WNT8A, YPEL3, YWHAG, YY1, ZFP91, ZYX

Column: mmc5.xlsx-h_all_v2022_1_Hs_symbols-Unnamed_1286
Genes (83): AJUBA, APOLD1, BCL11B, BDKRB1, BMI1, C5AR1, CAPG, CCL19, CCL8, CD99L2, CHMP4C, CHRD, CRIPT, CTNNBIP1, DDR1, DDX54, DNLZ, DYRK3, ERI1, FXR1, GARRE1, GRWD1, H4C11, IFT56, KBTBD6, LAT2, MAP2K4, MYOM1, NFE2L3, NLRP2, NR2C1, NUP153, PCGF2, PIGS, PIP4K2B, PRODH, PTTG1IP, RAF1, RARS2, RB1, ROS1, RPL26, RPS6, SEC14L1, SELENOI, SERPINE3, SET, SGCE, SH3GL1, SIAH1, SLC1A3, SLIT1, SNAP29, SOX14, SRC, SSTR4, STAT6, STK24, STRN, SUPV3L1, SYT1, TLK1, TMEM231, TNFRSF10B, TNFRSF1B, TNFSF9, TNMD, TRH, TRPM2, TTPA, UGCG, USP28, VIPR2, VTCN1, WDR75, WNT8B, ZBED2, ZDHHC14, ZEB1, ZNF335, ZNF503, ZNF674, ZNF727

Column: mmc5.xlsx-h_all_v2022_1_Hs_symbols-Unnamed_1287
Genes (83): ABCC8, ACE2, ACP4, ADAM9, ADAMTS9, BCR, BDKRB2, BLK, BRCA1, C5AR1, CACNA1I, CAMK2B, CAPN2, CARD9, CCL11, CCL21, CCNF, CD74, CHP2, CRLF2, DEGS1, DGKZ, DHX58, GREB1L, HMGA2, IPO4, IRF2BPL, JAM3, KYAT3, LAPTM5, LLPH, MAGT1, MAP3K12, MAP4K4, MUL1, NCOA1, NCOR1, NKAP, NPLOC4, NR2C2, P2RY12, PABPC4, PSMC4, RAG1, RBM4B, RIN3, RIOX2, RPL27, RPS6KA1, SERPINA1, SETMAR, SH3GL2, SHMT2, SIX1, SLC15A5, SLC4A3, SLIT3, SPDYE8, SPECC1, SSTR5, ST6GAL1, STX1A, SUPT7L, SYT4, SYVN1, TCF12, THOC1, TNFRSF10A, TNNC1, TRPC1, TSC1, TTYH2, UMOD, UTP15, UVSSA, VLDLR, WNT10B, WNT5A, ZFAND2A, ZFP36L2, ZIC4, ZNF217, ZNF705D

Column: mmc5.xlsx-h_all_v2022_1_Hs_symbols-Unnamed_1288
Genes (81): ADAMTS12, AGAP5, BICDL1, BLM, BRAF, BTNL8, CACNA1H, CADPS2, CAV1, CCL13, CCNK, CDC73, CDK2AP1, CEP97, CNTN2, CXCL11, DDX39B, DGKD, DNALI1, DTNBP1, FERMT3, GNG8, HOMER3, LAMTOR3, LRP8, LRRC19, LRSAM1, MMS19, MRO, NCOR2, OXSR1, P2RY12, PCIF1, POLR3B, PROX1, PSMC5, PXDN, RAB11A, RALB, RASAL1, RIPK2, RMI1, RPF2, RPL30, RPLP1, RPS6KA2, RYK, SECISBP2L, SELE, SFPQ, SH3GL3, SIGIRR, SIX3, SMC1A, SMURF2, SNAI2, SPIRE2, STX3, SUPT4H1, SURF1, TCF15, TNNI1, TRPC3, TRPS1, TRPV1, TST, TWIST1, TWSG1, TXN, UBE3B, VPS33A, VPS37B, VPS51, VSIR, WNT11, WNT7A, ZBTB4, ZC3H10, ZFP36L1, ZNF394, ZNF705G

Column: mmc5.xlsx-h_all_v2022_1_Hs_symbols-Unnamed_1289
Genes (81): AKR7A2, ANGEL2, ATAD5, ATP13A3, BRPF1, BTG1, CACNA1G, CAMP, CAPN3, CARD18, CCL14, CD81, CLEC7A, CUL4A, CXCR4, FADD, FANCM, FANK1, FBP2, FGF18, HOMER2, HRH4, KCNK6, KIF3B, LAPTM5, LHX5, LYPD2, MORF4L2, MVP, NALF1, NCK2, NEUROD6, NOD2, PANK2, PARP10, PGLYRP1, PIP5K1A, PLXNA4, POLR3E, PRPS1, PSMC6, QNG1, RGPD6, RPL27A, RPS3, RPS6KA3, RYR1, SAP130, SELP, SFRP1, SIAH1, SKI, SLC10A7, SLC2A10, SMARCA4, SOCS1, SRPK2, STAT1, STX4, SUPT5H, TBC1D17, TBCD, TBX20, TCTN1, TNFSF4, TNNI2, TRPC4, TSN, TTC23, TWIST1, USP46, VAMP1, VCAM1, WDR75, WNK1, WNT2B, XCL1, YBX3, YES1, ZNF644, ZP2

Column: mmc5.xlsx-h_all_v2022_1_Hs_symbols-Unnamed_1290
Genes (81): ACTN2, BMP2, BRSK1, BSN, BTD, BTK, CALCA, CAPN6, CARS2, CCL15, CCR2, CD151, COLEC11, CTR9, CX3CL1, DDR1, DDX24, DNLZ, DUSP26, FBXL22, FGF17, FZD5, GDF5, HOMER1, IL27RA, IL36R, INAVA, IRS2, LMAN1L, LPIN3, MAPKAPK2, MLST8, MUS81, NDNF, NLRC5, NR1H4, PDF, PHACTR4, PLA2G6, PLAA, PRDM16, PRPS2, PTPN1, RAD21L1, RAPSN, RGPD2, RMND5B, RPL28, RPS6KA1, RPS6KB1, RSPRY1, SCARF1, SELPLG, SHANK3, SKI, SLC2A1, STAT2, STXBP1, SUV39H1, TBCE, TCL1A, TFB2M, TIGAR, TNIP3, TNNI3, TRPC5, TRPV4, TSNAX, TSPAN31, TSPY2, TTBK1, UBA52, ULK1, UTP15, VGF, WDR83, WNT9A, ZBTB45, ZFP36L1, ZFPL1, ZNF598
